Paper: PMC8267114
Gene lists read by software from the paper's tables and supplementary files (Rummagene). Names were converted to human gene symbols, whatever the organism studied; row order is not kept.

Column: CAM4-10-4387-s007.doc-0-Antigen
Caption: for 15 min in the dark. The major antibodies used were listed in Table **S1**  Table S1  Click here for additional data file
Genes (7): FCER2, CD200, MS4A1, CD5, CD19, CD180, SPN
